Paper: PMC5553643
Source: Rummagene, which extracts columns of genes from supplementary tables. Genes are given as human symbols even where the study used another organism, and not in the table's order.

Column: pone.0183114.s005.docx-0-Target
Caption: for 30 s, and extension at 72°C for 1 min. Sequences of gene-specific primers (**S1 Table**)  Primers used to detect P2Y receptor genes in BV-2 microglia in RT-PCR.(DOCX)  Click here for additional data file
Genes (8): GAPDH, P2RY12, P2RY13, P2RY2, P2RY14, P2RY4, P2RY6, P2RY1
